Source: Rummagene, which extracts columns of genes from supplementary tables. Genes are given as human symbols even where the study used another organism, and not in the table's order.

Genes (9): PDC, SGCG, HAVCR1, OGDH, MFN2, PDP1, TFF2, TREM2, ROS1
Column: mmc1.pdf-1-GSEA; mmc4.pdf-26-GSEA

Paper: PMC12639851
